Paper: PMC11387582
Source: Rummagene, which extracts columns of genes from supplementary tables. Genes are given as human symbols even where the study used another organism, and not in the table's order.

Column: 18_2024_5426_MOESM1_ESM.xlsx-Top30_Prot_Data_Only-Model_1
Genes (28): ADAM22 APLP1 ATP6AP2 B4GAT1 C16orf89 C1QB CLN5 CNTN1 CNTNAP4 COTL1 CTSF ENDOD1 EXTL2 FGL2 GALNT1 GOLM1 GRIA4 HSP90B1 IGSF8 MAN2A2 NID1 NPDC1 NRXN3 OGN PSAT1 PVR SERPINF2 TIMP1

Column: 18_2024_5426_MOESM1_ESM.xlsx-Top30_Prot_Data_Only-Model_2
Genes (30): ADAM22 APLP1 B4GAT1 C16orf89 C1S CLN5 CNTN1 COTL1 CTSF ENDOD1 ENO2 GALNT1 GC GOLM1 GRIA4 HSP90B1 NCAM1 NID1 NPDC1 NRCAM NRXN3 NTRK2 OGN PSAT1 PVR SERPINF2 TNR TXN VCAM1 YWHAE

Column: 18_2024_5426_MOESM1_ESM.xlsx-Top30_Prot_Data_Only-Model_3
Genes (29): ADAM22 APLP1 ATP6AP2 B4GAT1 C16orf89 C1S CLN5 CLSTN3 CNTN1 COTL1 CTSF ECM1 ENDOD1 GC GOLM1 GRIA4 HSP90B1 NPDC1 NRXN1 NRXN3 OGN PSAT1 PVR RIDA SERPINF2 SLITRK1 TIMP1 TNR TXN

Column: 18_2024_5426_MOESM1_ESM.xlsx-Top30_Prot_Data_Only-Model_4
Genes (30): ADAM22 APLP1 ATP6AP2 B4GAT1 C16orf89 C1S CLN5 CNTN1 CTSF ECM1 ENDOD1 ENO2 GALNT1 GC GOLM1 GRIA4 HSP90B1 NCAM1 NPDC1 NRXN3 NTRK2 OGN OPCML PSAT1 PVR SERPINF2 TIMP1 TNR TXN YWHAE

Column: 18_2024_5426_MOESM1_ESM.xlsx-Top30_Prot_Data_Only-Model_5
Genes (29): ADAM22 APLP1 ATP6AP2 B4GAT1 C16orf89 C1S CLN5 CNTN1 CTSF ECM1 ENDOD1 FGL2 GALNT1 GC GOLM1 GRIA4 HSP90B1 NCAM1 NID1 NRXN3 NTRK2 OGN PVR RIDA SERPINF2 TIMP1 TNR TXN YWHAE

Column: 18_2024_5426_MOESM1_ESM.xlsx-Top30_Prot_Data_Only-Model_6
Genes (30): ADAM22 APLP1 ATP6AP2 B4GAT1 C16orf89 C1S CLN5 CNTN1 CNTNAP4 COTL1 CTSF ECM1 ENDOD1 GALNT1 GC GOLM1 GRIA4 HSP90B1 NCAM1 NID1 NRXN3 NTRK2 OGN PROCR PSAT1 PVR SERPINF2 TIMP1 TNXB TXN

Column: 18_2024_5426_MOESM1_ESM.xlsx-Top30_Prot_Data_Only-Model_7
Genes (30): ADAM22 APLP1 B3GALNT1 B4GAT1 C16orf89 C1S CLN5 CNTN1 COTL1 CTSF ECM1 ENDOD1 GALNT1 GC GOLM1 GRIA4 HSP90B1 IGSF8 NCAM1 NPDC1 NRXN3 OGN OPCML PSAT1 PTPRG PVR SERPINF2 TIMP1 TXN YWHAE

Column: 18_2024_5426_MOESM1_ESM.xlsx-Top30_Prot_Data_Only-Model_8
Genes (29): ADAM22 APLP1 ATP6AP2 B4GAT1 C16orf89 C1S CLN5 CLSTN3 CNTN1 COTL1 CTSF ECM1 ENDOD1 GALNT1 GOLM1 GRIA4 HSP90B1 NCAM1 NPDC1 NRXN1 NRXN3 NTRK2 OGN OPCML PSAT1 PVR RIDA SERPINF2 TIMP1

Column: 18_2024_5426_MOESM1_ESM.xlsx-Top30_Prot_Data_Only-Model_9
Genes (30): ADAM22 APLP1 ATP6AP2 B4GAT1 C16orf89 C1S CLN5 CLSTN3 CNTN1 CTSF ECM1 ENDOD1 EXTL2 GC GOLM1 GRIA4 HSP90B1 NID1 NPDC1 NRXN1 NRXN3 NTRK2 OGN OPCML PTPRN PVR SERPINF2 TIMP1 TNR TXN

Column: 18_2024_5426_MOESM1_ESM.xlsx-Top30_Prot_Data_Only-Model_10
Genes (29): ADAM22 APLP1 B3GALNT1 B4GAT1 C16orf89 C1QB C1S CLN5 CNTN1 CNTNAP4 CTSF ECM1 ENDOD1 GC GOLM1 GRIA4 HSP90B1 NID1 NPDC1 NRXN3 NTRK2 OGN OPCML PSAT1 PTPRN PVR RNASE6 SERPINF2 TIMP1

Column: 18_2024_5426_MOESM1_ESM.xlsx-Top30_Prot_Data_Only-Model_11
Genes (30): ADAM22 APLP1 ATP6AP2 B4GAT1 C16orf89 CFB CLN5 CNTN1 COL6A1 COTL1 CTSF ECM1 ENDOD1 FMOD GC GOLM1 GRIA4 HSP90B1 NCAM1 NID1 NPDC1 NRXN3 NTRK2 OGN OPCML PSAT1 PVR SERPINF2 TIMP1 YWHAE

Column: 18_2024_5426_MOESM1_ESM.xlsx-Top30_Prot_Data_Only-Model_12
Genes (30): ADAM22 APLP1 B4GAT1 C16orf89 C1QB C1S CLN5 CNTN1 CTSF ECM1 ENDOD1 FGL2 GOLM1 GRIA4 HSP90B1 NCAM1 NID1 NPDC1 NPTX1 NRXN3 OGN PTPRN PVR RIDA SERPINF2 TIMP1 TNR TNXB TXN YWHAE

Column: 18_2024_5426_MOESM1_ESM.xlsx-Top30_Prot_Data_Only-Model_13
Genes (30): ADAM22 APLP1 B3GALNT1 B4GAT1 C16orf89 C1S CLN5 CNTN1 COTL1 CTSF ECM1 ENDOD1 GOLM1 GRIA4 HSP90B1 NCAM1 NID1 NPDC1 NRCAM NRXN3 NTRK2 OGN PSAT1 PVR SERPINF2 SLC5A5 TIMP1 TNR TNXB VCAM1

Column: 18_2024_5426_MOESM1_ESM.xlsx-Top30_Prot_Data_Only-Model_14
Genes (30): ADAM22 APLP1 B4GAT1 C16orf89 C1S CLN5 CNTN1 CTSF ECM1 ENDOD1 EXTL2 FGL2 FSTL4 GALNT1 GC GOLM1 GRIA4 HSP90B1 NCAM1 NID1 NPDC1 NRXN3 NTRK2 OGN PSAT1 PTPRN PVR SERPINF2 TIMP1 TXN

Column: 18_2024_5426_MOESM1_ESM.xlsx-Top30_Prot_Data_Only-Model_15
Genes (30): ADAM22 APLP1 ATP6AP2 B4GAT1 C16orf89 C1S CLN5 CLSTN3 CNTN1 CNTNAP4 CTSF ECM1 EXTL2 GALNT1 GOLM1 GRIA4 HSP90B1 NCAM1 NID1 NPDC1 NRXN1 NRXN3 OGN PSAT1 PVR RIDA SERPINF2 TIMP1 TNR TNXB

Column: 18_2024_5426_MOESM1_ESM.xlsx-Top30_Prot_Data_Only-Model_16
Genes (30): ADAM22 APLP1 ATP6AP2 B3GALNT1 B4GAT1 C16orf89 CLN5 CNTN1 CNTNAP4 COTL1 CTSF ENDOD1 FBLN2 FGL2 GOLM1 GRIA4 HSP90B1 NCAM1 NID1 NPDC1 NRXN3 PSAT1 PTPRN PVR RIDA SERPINF2 SLC5A5 SLITRK1 TIMP1 TNR

Column: 18_2024_5426_MOESM1_ESM.xlsx-Top30_Prot_Data_Only-Model_17
Genes (30): ADAM22 APLP1 B3GALNT1 B4GAT1 C16orf89 C1S CLN5 CNTN1 COL6A1 COTL1 CTSF ENDOD1 FGL2 GC GOLM1 GRIA4 HSP90B1 NID1 NRXN1 NRXN3 OGN OPCML PSAT1 PTPRN PVR RIDA SERPINF2 TIMP1 TXN YWHAE

Column: 18_2024_5426_MOESM1_ESM.xlsx-Top30_Prot_Data_Only-Model_18
Genes (30): ADAM22 APLP1 B4GAT1 C16orf89 C1S CLN5 CLSTN3 CNTN1 COTL1 CTSF EXTL2 GC GOLM1 GRIA4 HSP90B1 NCAM1 NPDC1 NRXN3 NTRK2 OGN OPCML PRG4 PSAT1 PTPRN PVR SERPINF2 SLITRK1 TIMP1 TXN YWHAE

Column: 18_2024_5426_MOESM1_ESM.xlsx-Top30_Prot_Data_Only-Model_19
Genes (30): ADAM22 APLP1 ATP6AP1 ATP6AP2 B4GAT1 C16orf89 C1S CLN5 CNTN1 COL6A1 CTSF ENDOD1 EXTL2 FBLN5 GC GOLM1 GRIA4 HSP90B1 NCAM1 NRXN3 OGN PRG4 PSAT1 PVR RIDA SERPINF2 TIMP1 TXN VCAM1 YWHAE

Column: 18_2024_5426_MOESM1_ESM.xlsx-Top30_Prot_Data_Only-Model_20
Genes (29): ADAM22 APLP1 ART3 B3GALNT1 B4GAT1 C16orf89 C1S CNTN1 CNTNAP4 CTSF ENDOD1 FBLN2 GOLM1 GRIA4 HSP90B1 IGSF8 NCAM1 NID1 NRXN3 OGN PROCR PTPRN PVR RIDA SERPINF2 SLC5A5 TIMP1 TNXB TXN

Column: 18_2024_5426_MOESM1_ESM.xlsx-Top30_Prot_Data_Only-Model_21
Genes (29): ADAM22 APLP1 B3GALNT1 B4GAT1 C16orf89 CLN5 CNTN1 COL6A1 COTL1 CTSF ENDOD1 FGL2 GC GOLM1 GRIA4 HSP90B1 NID1 NPDC1 NRXN3 NTRK2 OGN OPCML PROCR PSAT1 PTPRN PVR SERPINF2 TIMP1 TNR

Column: 18_2024_5426_MOESM1_ESM.xlsx-Top30_Prot_Data_Only-Model_22
Genes (30): ADAM22 APLP1 B4GAT1 C16orf89 C1S CLN5 CNTN1 COTL1 CTSF ENDOD1 GALNT1 GC GOLM1 GRIA4 HSP90B1 NCAM1 NID1 NPDC1 NRCAM NRXN1 NRXN3 OGN PRG4 PSAT1 PVR RIDA SERPINF2 TIMP1 TNXB VCAM1

Column: 18_2024_5426_MOESM1_ESM.xlsx-Top30_Prot_Data_Only-Model_23
Genes (30): APLP1 ATP6AP2 B4GAT1 C16orf89 C1S CLN5 CNTN1 CNTNAP4 COTL1 CTSF ECM1 ENDOD1 GOLM1 GRIA4 HSP90B1 NCAM1 NID1 NPDC1 NRXN3 NTRK2 OGN OPCML PVR RNASE6 SERPINF2 TIMP1 TNR TXN VCAM1 YWHAE

Column: 18_2024_5426_MOESM1_ESM.xlsx-Top30_Prot_Data_Only-Model_24
Genes (30): ADAM22 APLP1 ATP6AP2 B4GAT1 C16orf89 C1S CLSTN3 CNTN1 CNTNAP4 COTL1 CTSF ECM1 ENDOD1 EXTL2 GC GOLM1 HSP90B1 NCAM1 NID1 NRXN3 NTRK2 OGN OPCML PROS1 PSAT1 PTPRN PVR RIDA SERPINF2 TIMP1

Column: 18_2024_5426_MOESM1_ESM.xlsx-Top30_Prot_Data_Only-Model_25
Genes (30): APLP1 B4GAT1 C16orf89 C1S CLN5 CNTN1 CNTNAP4 CTSF ECM1 ENDOD1 EXTL2 FBLN2 FGL2 GC GOLM1 GRIA4 HSP90B1 IGSF8 LSAMP NCAN NID1 NPDC1 NRXN1 NRXN3 OGN PSAT1 PVR RIDA SERPINF2 TIMP1

Column: 18_2024_5426_MOESM1_ESM.xlsx-Top30_Prot_Data_Only-Model_26
Genes (30): APLP1 B4GAT1 C16orf89 C1S CLN5 CNTN1 CNTNAP4 COTL1 CTSF ENDOD1 ENO2 GALNT1 GC GOLM1 GRIA4 HSP90B1 NCAM1 NID1 NPTX1 NRXN3 NTRK2 OGN OPCML PROCR PSAT1 PVR SERPINF2 TIMP1 TNR VCAM1

Column: 18_2024_5426_MOESM1_ESM.xlsx-Top30_Prot_Data_Only-Model_27
Genes (30): ADAM22 APLP1 B4GAT1 C16orf89 C1S CLN5 CNTN1 CTSF ECM1 ENDOD1 GC GOLM1 GRIA4 HSP90B1 LSAMP NCAM1 NID1 NPDC1 NRXN3 NTRK2 OGN OPCML PSAT1 PVR SERPINF2 TIMP1 TNR TXN VCAM1 YWHAE

Column: 18_2024_5426_MOESM1_ESM.xlsx-Top30_Prot_Data_Only-Model_28
Genes (29): ADAM22 APLP1 B3GALNT1 B4GAT1 C16orf89 CLN5 CNTN1 COTL1 CTSF ECM1 ENDOD1 ENO2 GC GOLM1 GRIA4 HSP90B1 NCAM1 NID1 NPDC1 NRXN3 OGN PSAT1 PVR SDF4 SERPINF2 TIMP1 TNR TXN VCAM1

Column: 18_2024_5426_MOESM1_ESM.xlsx-Top30_Prot_Data_Only-Model_29
Genes (29): ADAM22 APLP1 B3GALNT1 B4GAT1 C16orf89 C1S CLN5 CNTN1 CNTNAP4 COTL1 CTSF ENDOD1 EXTL2 GALNT1 GOLM1 GRIA4 HSP90B1 NCAM1 NID1 NRXN3 NTRK2 OGN PRG4 PSAT1 PTPRN PVR SERPINF2 TIMP1 TXN

Column: 18_2024_5426_MOESM1_ESM.xlsx-Top30_Prot_Data_Only-Model_30
Genes (30): ADAM22 APLP1 B4GAT1 C16orf89 C1S CLN5 CNTN1 CNTNAP4 COTL1 CTSF ECM1 ENDOD1 EXTL2 FGL2 GC GOLM1 GRIA4 HSP90B1 NCAM1 NID1 NPDC1 NRXN3 NTRK2 OGN PSAT1 PVR SERPINF2 TIMP1 TXN YWHAE

Column: 18_2024_5426_MOESM1_ESM.xlsx-Top30_Prot_Data_Only-Model_31
Genes (29): ADAM22 APLP1 B3GALNT1 B4GAT1 C16orf89 C1S CLN5 CNTN1 COTL1 CTSF ECM1 GALNT1 GC GOLM1 GRIA4 HSP90B1 NPDC1 NPTX1 NRXN3 NTRK2 OGN OPCML PROS1 PSAT1 PVR RIDA SERPINF2 TIMP1 TXN

Column: 18_2024_5426_MOESM1_ESM.xlsx-Top30_Prot_Data_Only-Model_32
Genes (30): APLP1 B3GALNT1 B4GAT1 C16orf89 C1S CLN5 CNTN1 CNTNAP4 COTL1 CTSF ECM1 ENDOD1 GALNT1 GOLM1 GRIA4 HSP90B1 NCAM1 NPDC1 NPTX1 NRXN3 NTRK2 OGN PVR RIDA RNASE6 SDF4 SERPINF2 SNED1 TIMP1 TXN

Column: 18_2024_5426_MOESM1_ESM.xlsx-Top30_Prot_Data_Only-Model_33
Genes (30): ADAM22 APLP1 ATP6AP2 B3GALNT1 B4GAT1 C16orf89 C1S CADM1 CLN5 CLSTN3 CNTN1 CNTNAP4 CTSF ECM1 ENO2 EXTL2 FMOD GOLM1 GRIA4 HSP90B1 MAN2A2 NID1 NPDC1 NRXN3 PROCR PSAT1 PTPRN PVR SERPINF2 TIMP1

Column: 18_2024_5426_MOESM1_ESM.xlsx-Top30_Prot_Data_Only-Model_34
Genes (30): ADAM22 APLP1 B4GAT1 C16orf89 C1S CLN5 CNTN1 CNTNAP4 COTL1 CTSF ECM1 ENDOD1 GALNT1 GOLM1 GRIA4 HSP90B1 MAN2A2 NCAM1 NID1 NPDC1 NRCAM NRXN1 NRXN3 OGN PSAT1 PVR SERPINF2 THY1 TIMP1 VCAM1

Column: 18_2024_5426_MOESM1_ESM.xlsx-Top30_Prot_Data_Only-Model_35
Genes (30): ADAM22 APLP1 B3GALNT1 B4GAT1 C16orf89 CLN5 CLSTN3 CNTN1 CNTNAP4 COTL1 CTSF ECM1 GOLM1 GRIA4 HSP90B1 NCAM1 NID1 NPDC1 NRXN3 NTRK2 OGN OPCML PSAT1 PVR SERPINF2 TIMP1 TNR TNXB VCAM1 YWHAE

Column: 18_2024_5426_MOESM1_ESM.xlsx-Top30_Prot_Data_Only-Model_36
Genes (30): ADAM22 APLP1 B4GAT1 C16orf89 C1S CLN5 CNTN1 CTSF ENDOD1 FGL2 GC GOLM1 GRIA4 HSP90B1 IGSF8 NCAM1 NID1 NPDC1 NRXN3 OGN PROCR PSAT1 PTPRN PVR SERPINF2 SLC5A5 TIMP1 TNR TNXB TXN

Column: 18_2024_5426_MOESM1_ESM.xlsx-Top30_Prot_Data_Only-Model_37
Genes (29): APLP1 B3GALNT1 B4GAT1 C16orf89 C1S CLN5 CNTN1 CNTNAP4 COTL1 CTSF ECM1 ENDOD1 GALNT1 GC GOLM1 GRIA4 HSP90B1 NCAM1 NID1 NRXN3 NTRK2 OGN OPCML PSAT1 PTPRN PVR RIDA SERPINF2 TIMP1

Column: 18_2024_5426_MOESM1_ESM.xlsx-Top30_Prot_Data_Only-Model_38
Genes (30): ADAM22 APLP1 ATP6AP2 B4GAT1 C16orf89 C1S CADM1 CLN5 CLSTN3 CNTN1 CTSF ENO2 EXTL2 GOLM1 GRIA4 HSP90B1 IGSF8 NCAM1 NID1 NPDC1 NRXN1 NRXN3 OGN PSAT1 PTPRN PVR SERPINF2 TIMP1 TXN YWHAE

Column: 18_2024_5426_MOESM1_ESM.xlsx-Top30_Prot_Data_Only-Model_39
Genes (30): ADAM22 APLP1 B4GAT1 C16orf89 C1S CLN5 CNTN1 COTL1 CTSF ECM1 ENDOD1 FGL2 GC GOLM1 GRIA4 HSP90B1 NCAM1 NID1 NPDC1 NPTX1 NRXN1 NRXN3 OGN OPCML PVR RNASE6 SERPINF2 TIMP1 TNR YWHAE

Column: 18_2024_5426_MOESM1_ESM.xlsx-Top30_Prot_Data_Only-Model_40
Genes (28): ADAM22 APLP1 B4GAT1 C16orf89 C1S CLN5 CNTN1 CTSF ECM1 ENDOD1 FGL2 GC GOLM1 GRIA4 HSP90B1 NCAM1 NID1 NRXN3 NTRK2 OPCML PROCR PSAT1 PVR RNASE6 SERPINF2 TIMP1 TNR VCAM1

Column: 18_2024_5426_MOESM1_ESM.xlsx-Top30_Prot_Data_Only-Model_41
Genes (29): ADAM22 APLP1 B3GALNT1 B4GAT1 C16orf89 C1S CLN5 CLSTN3 CNTN1 CTSF ECM1 ENDOD1 FGL2 GC GOLM1 GRIA4 HSP90B1 NCAM1 NID1 NRXN3 NTRK2 OGN OPCML PCOLCE PSAT1 PVR SERPINF2 TIMP1 TNR

Column: 18_2024_5426_MOESM1_ESM.xlsx-Top30_Prot_Data_Only-Model_42
Genes (30): ADAM22 APLP1 ATP6AP2 B4GAT1 C16orf89 C1S CLN5 CNTN1 COTL1 CTSF ECM1 ENDOD1 EXTL2 FGL2 GC GOLM1 GRIA4 HSP90B1 LSAMP NCAM1 NID1 NRXN1 NRXN3 OGN PSAT1 PVR SERPINF2 TIMP1 TXN YWHAE

Column: 18_2024_5426_MOESM1_ESM.xlsx-Top30_Prot_Data_Only-Model_43
Genes (30): ADAM22 APLP1 ATP6AP2 B4GAT1 C16orf89 C1S CLN5 CNTN1 COL6A1 COTL1 CTSF ECM1 ENDOD1 FGL2 GC GOLM1 GRIA4 HSP90B1 NCAM1 NID1 NPDC1 NRXN1 NRXN3 OGN OPCML PVR RIDA SERPINF2 TNR YWHAE

Column: 18_2024_5426_MOESM1_ESM.xlsx-Top30_Prot_Data_Only-Model_44
Genes (29): APLP1 ATP6AP2 B4GAT1 C16orf89 C1S CLN5 CLSTN3 CNTN1 CNTNAP4 COTL1 CTSF ECM1 ENDOD1 GC GOLM1 GRIA4 HSP90B1 NCAM1 NPDC1 NRXN1 NRXN3 OGN PSAT1 PVR SELL SERPINF2 TIMP1 TNR TXN

Column: 18_2024_5426_MOESM1_ESM.xlsx-Top30_Prot_Data_Only-Model_45
Genes (29): ADAM22 APLP1 B4GAT1 C16orf89 C1S CLN5 CNTN1 COTL1 CTSF ECM1 ENDOD1 GALNT1 GC GOLM1 GRIA4 HSP90B1 NID1 NPDC1 NRXN3 NTRK2 OGN OPCML PSAT1 PVR RIDA SERPINF2 TIMP1 TNR TNXB

Column: 18_2024_5426_MOESM1_ESM.xlsx-Top30_Prot_Data_Only-Model_46
Genes (28): ADAM22 APLP1 B3GALNT1 B4GAT1 C16orf89 C1S CLN5 CNTN1 COTL1 CTSF ECM1 ENDOD1 EXTL2 GC GOLM1 GRIA4 HSP90B1 NID1 NPDC1 NRXN3 OGN OPCML PSAT1 PVR RNASE6 SERPINF2 SLITRK1 TIMP1

Column: 18_2024_5426_MOESM1_ESM.xlsx-Top30_Prot_Data_Only-Model_47
Genes (30): ADAM22 APLP1 ATP6AP2 B4GAT1 C16orf89 C1S CLN5 CNTN1 CNTNAP4 COTL1 CTSF ENDOD1 EXTL2 FBLN5 FGL2 GC GM2A GOLM1 GRIA4 HSP90B1 NCAM1 NID1 NPDC1 NRXN3 OGN PSAT1 PVR SERPINF2 TIMP1 TXN

Column: 18_2024_5426_MOESM1_ESM.xlsx-Top30_Prot_Data_Only-Model_48
Genes (30): ADAM22 APLP1 B4GAT1 C16orf89 C1S CLN5 CNTN1 COL6A1 COTL1 CTSF ECM1 ENDOD1 GALNT1 GC GOLM1 GRIA4 HSP90B1 NID1 NPDC1 NRXN1 NRXN3 OGN OPCML PSAT1 PVR SERPINF2 TIMP1 TNR TXN YWHAE

Column: 18_2024_5426_MOESM1_ESM.xlsx-Top30_Prot_Data_Only-Model_49
Genes (30): ADAM22 APLP1 B3GALNT1 B4GAT1 C16orf89 C1S CLN5 CNTN1 CNTNAP4 COTL1 CTSF ECM1 ENDOD1 GALNT1 GC GOLM1 GRIA4 HSP90B1 NCAM1 NID1 NRXN3 NTRK2 OGN OPCML PSAT1 PVR RIDA SERPINF2 TIMP1 VCAM1

Column: 18_2024_5426_MOESM1_ESM.xlsx-Top30_Prot_Data_Only-Model_50
Genes (30): ADAM22 B4GAT1 C16orf89 C1QB C1S CNTN1 COTL1 CTSF ENDOD1 FMOD GALNT1 GC GOLM1 GRIA4 HSP90B1 NCAM1 NPDC1 NRXN3 NTRK2 OGN OPCML PROCR PSAT1 PTPRN PVR RIDA SERPINF2 TIMP1 TNR TXN

Column: 18_2024_5426_MOESM1_ESM.xlsx-Top30_Prot_Data_Only-Model_51
Genes (30): APLP1 B3GALNT1 B4GAT1 C16orf89 C1S CLN5 CNTN1 COL6A1 CTSF ECM1 ENDOD1 FBLN5 GALNT1 GC GOLM1 GRIA4 HSP90B1 NCAM1 NID1 NRCAM NRXN3 OGN OPCML PSAT1 PVR SERPINF2 TIMP1 TNR TXN YWHAE

Column: 18_2024_5426_MOESM1_ESM.xlsx-Top30_Prot_Data_Only-Model_52
Genes (30): ADAM22 APLP1 B4GAT1 C16orf89 C1S CLN5 CNTN1 COTL1 CTSF ECM1 ENDOD1 GOLM1 GRIA4 HSP90B1 NCAM1 NID1 NRXN3 OGN OPCML PRG4 PSAT1 PVR RIDA SCG3 SERPINF2 SLC5A5 TIMP1 TNXB TXN VCAM1

Column: 18_2024_5426_MOESM1_ESM.xlsx-Top30_Prot_Data_Only-Model_53
Genes (30): ADAM22 APLP1 B3GALNT1 B4GAT1 C16orf89 CADM1 CLN5 CNTN1 CNTNAP4 COL6A1 COTL1 CTSF ENDOD1 FBLN2 FGL2 GOLM1 GRIA4 HSP90B1 NID1 NPDC1 NRXN3 NTRK2 OGN PVR RIDA SDF4 SERPINF2 SLC5A5 TIMP1 TNR

Column: 18_2024_5426_MOESM1_ESM.xlsx-Top30_Prot_Data_Only-Model_54
Genes (30): ADAM22 APLP1 ATP6AP2 B4GAT1 C16orf89 C1S CD99L2 CLN5 CLSTN3 CNTN1 CNTNAP4 CTSF ECM1 ENDOD1 EXTL2 GC GOLM1 GRIA4 HSP90B1 NCAM1 NID1 NPDC1 NRXN3 NTRK2 OGN PSAT1 PVR RIDA SERPINF2 TIMP1

Column: 18_2024_5426_MOESM1_ESM.xlsx-Top30_Prot_Data_Only-Model_55
Genes (29): ADAM22 APLP1 B4GAT1 C16orf89 C1S CLN5 CLSTN3 CNTN1 COTL1 CTSF ECM1 ENDOD1 GALNT1 GC GOLM1 GRB2 GRIA4 HSP90B1 NCAM1 NID1 NPDC1 NRXN3 NTRK2 PSAT1 PTPRN PVR SERPINF2 TIMP1 TXN

Column: 18_2024_5426_MOESM1_ESM.xlsx-Top30_Prot_Data_Only-Model_56
Genes (29): ADAM22 APLP1 B3GALNT1 B4GAT1 C16orf89 CNTN1 CNTNAP4 COTL1 CTSF ECM1 ENDOD1 ENO2 FBLN2 GC GOLM1 GRIA4 HSP90B1 NCAM1 NID1 NRXN3 NTRK2 OGN OPCML PTPRN PVR RIDA SERPINF2 TIMP1 TNXB

Column: 18_2024_5426_MOESM1_ESM.xlsx-Top30_Prot_Data_Only-Model_57
Genes (30): ADAM22 APLP1 B3GALNT1 B4GAT1 C16orf89 C1S CLSTN3 CNTN1 COTL1 CTSF ECM1 ENDOD1 ENO2 GALNT1 GC GOLM1 GRIA4 HSP90B1 IGSF8 NCAM1 NID1 NPDC1 NRXN3 OGN PROCR PVR SERPINF2 TIMP1 TNR VCAM1

Column: 18_2024_5426_MOESM1_ESM.xlsx-Top30_Prot_Data_Only-Model_58
Genes (30): APLP1 ATP6AP1 ATP6AP2 B3GALNT1 B4GAT1 C16orf89 CNTN1 COTL1 CTSF ECM1 EXTL2 GC GOLM1 GRIA4 HSP90B1 LSAMP NCAM1 NID1 NPDC1 NRXN3 NTRK2 OGN PSAT1 PVR RIDA SERPINF2 TIMP1 TNR TNXB VCAM1

Column: 18_2024_5426_MOESM1_ESM.xlsx-Top30_Prot_Data_Only-Model_59
Genes (29): ADAM22 APLP1 ATP6AP2 B3GALNT1 B4GAT1 C16orf89 CLN5 CLSTN3 CNTN1 CNTNAP4 COTL1 CTSF ECM1 ENDOD1 GOLM1 GRIA4 HSP90B1 NCAM1 NID1 NPDC1 NRXN3 OGN PVR RIDA SERPINF2 SLITRK1 TIMP1 TXN VCAM1

Column: 18_2024_5426_MOESM1_ESM.xlsx-Top30_Prot_Data_Only-Model_60
Genes (30): ADAM22 APLP1 B4GAT1 C16orf89 C1S CLN5 CLSTN3 CNTN1 CNTNAP4 COTL1 CTSF ECM1 ENDOD1 GALNT1 GOLM1 GRIA4 HSP90B1 NCAM1 NID1 NPDC1 NRCAM NRXN3 OGN OPCML PTPRN PVR SERPINF2 TIMP1 TNR YWHAE

Column: 18_2024_5426_MOESM1_ESM.xlsx-Top30_Prot_Data_Only-Model_61
Genes (30): ADAM22 APLP1 B4GAT1 C16orf89 C1S CLN5 CNTN1 COTL1 CTSF ECM1 ENDOD1 GC GOLM1 GRIA4 HSP90B1 IGSF8 MAN2A2 NID1 NPDC1 NRXN1 NRXN3 OGN OPCML PSAT1 PVR RNASE6 SERPINF2 SLITRK1 TIMP1 VCAM1

Column: 18_2024_5426_MOESM1_ESM.xlsx-Top30_Prot_Data_Only-Model_62
Genes (30): ADAM22 APLP1 B3GALNT1 B4GAT1 C16orf89 C1S CLN5 CNTN1 CNTNAP4 COTL1 CTSF ENDOD1 FGL2 GC GOLM1 GRIA4 HSP90B1 NCAM1 NID1 NPDC1 NRXN3 NTRK2 OGN PSAT1 PTPRN PVR SERPINF2 TIMP1 TNR VCAM1

Column: 18_2024_5426_MOESM1_ESM.xlsx-Top30_Prot_Data_Only-Model_63
Genes (30): ADAM22 APLP1 B4GAT1 C16orf89 C1S CD99L2 CLN5 CNTN1 CNTNAP4 COL6A1 CTSF ECM1 EXTL2 FBLN2 FGL2 GM2A GOLM1 GRIA4 HSP90B1 IGSF8 NCAM1 NPDC1 NRXN3 OGN PROCR PSAT1 PVR SERPINF2 TIMP1 TNR

Column: 18_2024_5426_MOESM1_ESM.xlsx-Top30_Prot_Data_Only-Model_64
Genes (29): ADAM22 B4GAT1 C16orf89 C1S CLN5 CNTN1 CNTNAP4 COTL1 CTSF ECM1 ENDOD1 GC GOLM1 GRIA4 HSP90B1 NCAM1 NID1 NPDC1 NRXN1 NRXN3 NTRK2 OGN OPCML PSAT1 PVR SERPINF2 TIMP1 TNR TXN

Column: 18_2024_5426_MOESM1_ESM.xlsx-Top30_Prot_Data_Only-Model_65
Genes (30): ADAM22 APLP1 B4GAT1 C16orf89 CADM1 CLN5 CLSTN3 CNTN1 CNTNAP4 COTL1 CTSF ECM1 ENDOD1 ENO2 GC GOLM1 GRIA4 HSP90B1 NID1 NPDC1 NRXN3 OGN OPCML PSAT1 PTPRN PVR SERPINF2 TIMP1 TXN VCAM1

Column: 18_2024_5426_MOESM1_ESM.xlsx-Top30_Prot_Data_Only-Model_66
Genes (30): ADAM22 APLP1 ATP6AP2 B3GALNT1 B4GAT1 C16orf89 CLN5 CLSTN3 CNTN1 CNTNAP4 COTL1 CTSF ECM1 ENDOD1 GC GOLM1 GRIA4 HSP90B1 NCAM1 NID1 NPDC1 NRXN3 OGN PROCR PSAT1 PVR RIDA SERPINF2 TIMP1 TNR

Column: 18_2024_5426_MOESM1_ESM.xlsx-Top30_Prot_Data_Only-Model_67
Genes (30): ADAM22 APLP1 ATP6AP2 B4GAT1 C16orf89 C1S CLN5 CNTN1 CNTNAP4 CTSF ECM1 ENDOD1 GC GOLM1 GRIA4 HSP90B1 LSAMP NCAM1 NID1 NPDC1 NRXN3 OGN OPCML PSAT1 PVR RIDA SERPINF2 TIMP1 TNR VCAM1

Column: 18_2024_5426_MOESM1_ESM.xlsx-Top30_Prot_Data_Only-Model_68
Genes (30): ADAM22 APLP1 ATP6AP2 B4GAT1 C16orf89 C1S CLN5 CNTN1 COTL1 CTSF ECM1 ENDOD1 FGL2 GALNT1 GC GOLM1 GRIA4 HSP90B1 NCAM1 NID1 NPDC1 NRXN3 OGN PROCR PROS1 PSAT1 PVR SERPINF2 SLC5A5 TIMP1

Column: 18_2024_5426_MOESM1_ESM.xlsx-Top30_Prot_Data_Only-Model_69
Genes (30): ADAM22 APLP1 ATP6AP2 B3GALNT1 B4GAT1 C16orf89 C1S CLN5 CNTN1 COTL1 CTSF ECM1 ENDOD1 GC GOLM1 GRIA4 HSP90B1 LSAMP NCAM1 NPDC1 NRXN3 OGN OPCML PROCR PSAT1 PVR SERPINF2 TIMP1 TNR VCAM1

Column: 18_2024_5426_MOESM1_ESM.xlsx-Top30_Prot_Data_Only-Model_70
Genes (30): ADAM22 APLP1 B4GAT1 C16orf89 C1S CLN5 CNTN1 CNTNAP4 COTL1 CTSF ECM1 ENDOD1 FGL2 GC GOLM1 GRIA4 HSP90B1 IGSF8 NCAM1 NID1 NPDC1 NRXN3 NTRK2 OGN PSAT1 PVR SELL SERPINF2 TNR TXN

Column: 18_2024_5426_MOESM1_ESM.xlsx-Top30_Prot_Data_Only-Model_71
Genes (29): ADAM22 APLP1 B3GALNT1 B4GAT1 C16orf89 C1S CLN5 CNTN1 COL6A1 COTL1 CTSF ECM1 GC GOLM1 GRIA4 HSP90B1 NCAM1 NRXN3 OGN OPCML PSAT1 PVR RIDA SERPINF2 TIMP1 TNR TXN VCAM1 YWHAE

Column: 18_2024_5426_MOESM1_ESM.xlsx-Top30_Prot_Data_Only-Model_72
Genes (29): APLP1 ATP6AP2 B4GAT1 C16orf89 CLN5 CNTN1 COTL1 CTSF ECM1 ENDOD1 GC GOLM1 GRIA4 HSP90B1 NCAM1 NID1 NPDC1 NRCAM NRXN3 OGN OPCML PSAT1 PVR RNASE6 SERPINF2 TIMP1 TNR TXN YWHAE

Column: 18_2024_5426_MOESM1_ESM.xlsx-Top30_Prot_Data_Only-Model_73
Genes (30): APLP1 ATP6AP2 B4GAT1 C16orf89 C1S CLN5 CNTN1 COTL1 CTSF ENDOD1 FBLN5 GALNT1 GC GOLM1 GRIA4 HSP90B1 NID1 NPDC1 NRXN3 OGN OPCML PLTP PROS1 PSAT1 PVR RIDA SERPINF2 TIMP1 TNR TXN

Column: 18_2024_5426_MOESM1_ESM.xlsx-Top30_Prot_Data_Only-Model_74
Genes (30): ADAM22 APLP1 B3GALNT1 B4GAT1 C16orf89 C1S CADM1 CLN5 CLSTN3 CNTN1 CNTNAP4 COTL1 CTSF ECM1 ECM2 ENDOD1 EXTL2 GOLM1 GRIA4 HSP90B1 NID1 NRXN1 NRXN3 OGN PRG4 PVR RIDA SERPINF2 TNXB TXN

Column: 18_2024_5426_MOESM1_ESM.xlsx-Top30_Prot_Data_Only-Model_75
Genes (30): ADAM22 APLP1 B3GALNT1 B4GAT1 C16orf89 CLN5 CNTN1 CNTNAP4 COTL1 CTSF ECM1 ENDOD1 FGL2 GC GOLM1 GRIA4 HSP90B1 NCAM1 NID1 NPDC1 NPTX1 NRXN3 NTRK2 OGN OPCML PSAT1 PVR RIDA SERPINF2 TIMP1

Column: 18_2024_5426_MOESM1_ESM.xlsx-Top30_Prot_Data_Only-Model_76
Genes (30): ADAM22 APLP1 B4GAT1 C16orf89 C1S CLN5 CNTN1 CNTNAP4 COTL1 CTSF ECM1 FGL2 GOLM1 GRIA4 HSP90B1 NCAM1 NPDC1 NRCAM NRXN3 NTRK2 PSAT1 PVR RIDA RNASE6 SERPINF2 SLITRK1 TIMP1 TNR TXN YWHAE

Column: 18_2024_5426_MOESM1_ESM.xlsx-Top30_Prot_Data_Only-Model_77
Genes (30): ADAM22 APLP1 ATP6AP2 B4GAT1 C16orf89 C1QB C1S CLN5 CNTN1 COTL1 CTSF ECM1 FBLN5 GOLM1 GRIA4 HSP90B1 NID1 NPDC1 NRXN1 NRXN3 PRG4 PSAT1 PVR RIDA SDF4 SERPINF2 SLC5A5 TIMP1 TNR TXN

Column: 18_2024_5426_MOESM1_ESM.xlsx-Top30_Prot_Data_Only-Model_78
Genes (30): ADAM22 APLP1 B4GAT1 C16orf89 C1S CLN5 CNTN1 COL6A1 COTL1 CTSF ECM1 ENDOD1 GALNT1 GC GOLM1 GRIA4 HSP90B1 NCAM1 NID1 NRXN3 NTRK2 OGN OPCML PSAT1 PVR RNASE6 SERPINF2 TIMP1 TXN YWHAE

Column: 18_2024_5426_MOESM1_ESM.xlsx-Top30_Prot_Data_Only-Model_79
Genes (30): ADAM22 APLP1 B4GAT1 C16orf89 C1S CLN5 CNTN1 COL6A1 COTL1 CTSF ECM1 ENDOD1 EXTL2 GOLM1 GRIA4 HSP90B1 NCAM1 NID1 NPDC1 NRXN3 OGN PSAT1 PVR RIDA SERPINF2 SLITRK1 TIMP1 TNXB VCAM1 YWHAE

Column: 18_2024_5426_MOESM1_ESM.xlsx-Top30_Prot_Data_Only-Model_80
Genes (29): APLP1 ATP6AP2 B4GAT1 C16orf89 C1S CLN5 CNTN1 CTSF ECM1 ENDOD1 FBLN5 GALNT1 GC GOLM1 GRIA4 HSP90B1 NCAM1 NPDC1 NRCAM NRXN3 OGN PTPRN PVR RIDA SERPINF2 TIMP1 TNR TNXB VCAM1

Column: 18_2024_5426_MOESM1_ESM.xlsx-Top30_Prot_Data_Only-Model_81
Genes (30): ADAM22 APLP1 B3GALNT1 B4GAT1 C16orf89 C1S CLN5 CLSTN3 CNTN1 COTL1 CTSF ENDOD1 F5 FBLN2 GALNT1 GC GOLM1 GRIA4 HSP90B1 NID1 NRXN3 NTRK2 OGN PROCR PROS1 PSAT1 PVR RIDA SERPINF2 TIMP1

Column: 18_2024_5426_MOESM1_ESM.xlsx-Top30_Prot_Data_Only-Model_82
Genes (30): ADAM22 APLP1 B3GALNT1 B4GAT1 C16orf89 CLN5 CNTN1 CNTNAP4 COTL1 CTSF ECM1 ENDOD1 GC GOLM1 GRIA4 HSP90B1 NCAM1 NID1 NPDC1 NRCAM NRXN3 NTRK2 OGN PSAT1 PTPRN PVR SERPINF2 TIMP1 TNR TXN

Column: 18_2024_5426_MOESM1_ESM.xlsx-Top30_Prot_Data_Only-Model_83
Genes (30): ADAM22 APLP1 B3GALNT1 B4GAT1 C16orf89 C1S CLN5 CNTN1 COTL1 CTSF ECM1 ENDOD1 GOLM1 GRIA4 HSP90B1 NCAM1 NID1 NPDC1 NRXN1 NRXN3 OGN PTPRN PVR RIDA SERPINF2 TIMP1 TNR TXN VCAM1 YWHAE

Column: 18_2024_5426_MOESM1_ESM.xlsx-Top30_Prot_Data_Only-Model_84
Genes (30): ADAM22 B4GAT1 C16orf89 C1S CD99L2 CLN5 CLSTN3 CNTN1 CTSF ECM1 ENDOD1 EXTL2 FBLN5 FMOD GC GOLM1 GRIA4 HSP90B1 NCAM1 NID1 NPDC1 NRXN3 OGN OPCML PROCR PSAT1 PVR SERPINF2 TIMP1 TXN

Column: 18_2024_5426_MOESM1_ESM.xlsx-Top30_Prot_Data_Only-Model_85
Genes (30): ADAM22 APLP1 B4GAT1 C16orf89 C1S CLN5 CNTN1 CNTNAP4 COTL1 CTSF ENDOD1 GALNT1 GC GOLM1 GRIA4 HSP90B1 NCAM1 NID1 NPDC1 NRXN1 NRXN3 NTRK2 OGN PVR RNASE6 SERPINF2 TIMP1 TNR TXN YWHAE

Column: 18_2024_5426_MOESM1_ESM.xlsx-Top30_Prot_Data_Only-Model_86
Genes (30): ADAM22 APLP1 ATP6AP2 B4GAT1 C16orf89 C1S CD99L2 CLN5 CNTN1 COTL1 CTSF ECM1 ENDOD1 EXTL2 FMOD GOLM1 GRIA4 HSP90B1 NCAM1 NID1 NPDC1 NRXN3 OGN PROS1 PVR RIDA SDF4 SERPINF2 TIMP1 TXN

Column: 18_2024_5426_MOESM1_ESM.xlsx-Top30_Prot_Data_Only-Model_87
Genes (30): ADAM22 APLP1 ATP6AP2 B3GALNT1 B4GAT1 C16orf89 C1QB CLN5 CNTN1 CNTNAP4 COTL1 CTSF ENDOD1 FGL2 GOLM1 GRIA4 HSP90B1 NID1 NPDC1 NRXN3 NTRK2 OGN OPCML PVR RIDA RNASE6 SERPINF2 SLC5A5 TIMP1 TNR

Column: 18_2024_5426_MOESM1_ESM.xlsx-Top30_Prot_Data_Only-Model_88
Genes (30): ADAM22 APLP1 B3GALNT1 B4GAT1 C16orf89 C1S CLN5 CNTN1 CNTNAP4 COL6A1 CTSF ECM1 ENDOD1 EXTL2 GC GOLM1 GRIA4 HSP90B1 NCAM1 NID1 NPDC1 NRXN1 NRXN3 NTRK2 OGN OPCML PSAT1 PVR SERPINF2 TIMP1

Column: 18_2024_5426_MOESM1_ESM.xlsx-Top30_Prot_Data_Only-Model_89
Genes (30): ADAM22 APLP1 B3GALNT1 B4GAT1 C16orf89 C1S CDH2 CLN5 CNTN1 CNTNAP4 COL1A1 COTL1 CTSF ECM1 ENDOD1 GC GOLM1 GRIA4 HSP90B1 NCAM1 NID1 NPDC1 NRXN3 OGN OPCML PSAT1 PVR SERPINF2 TIMP1 TNR

Column: 18_2024_5426_MOESM1_ESM.xlsx-Top30_Prot_Data_Only-Model_90
Genes (30): ADAM22 APLP1 B3GALNT1 B4GAT1 C16orf89 C1S CLN5 CNTN1 COTL1 CTSF ECM1 ENDOD1 FGL2 GC GOLM1 GRIA4 HSP90B1 NCAM1 NPDC1 NRXN3 OGN PROCR PSAT1 PVR RIDA SERPINF2 SLC5A5 SLITRK1 TIMP1 TNR

Column: 18_2024_5426_MOESM1_ESM.xlsx-Top30_Prot_Data_Only-Model_91
Genes (30): ADAM22 B3GALNT1 B4GAT1 C16orf89 C1S CADM1 CLN5 CLSTN3 CNTN1 CTSF ECM1 ENDOD1 FGL2 GC GOLM1 GRIA4 HSP90B1 NCAM1 NID1 NRXN3 OGN PROCR PSAT1 PVR RIDA SERPINF2 TIMP1 TNR TNXB VCAM1

Column: 18_2024_5426_MOESM1_ESM.xlsx-Top30_Prot_Data_Only-Model_92
Genes (29): ADAM22 APLP1 B4GAT1 C16orf89 C1S CLSTN3 CNTN1 CTSF ECM1 ENDOD1 EXTL2 FBLN5 FGL2 GC GOLM1 GRIA4 HSP90B1 NCAM1 NPDC1 NRXN3 OGN PROCR PSAT1 PTPRN PVR RIDA SERPINF2 SLITRK1 TIMP1

Column: 18_2024_5426_MOESM1_ESM.xlsx-Top30_Prot_Data_Only-Model_93
Genes (30): ADAM22 APLP1 B3GALNT1 B4GAT1 C16orf89 C1S CLN5 CNTN1 COTL1 CTSF ENDOD1 GALNT1 GC GOLM1 GRIA4 HSP90B1 NCAM1 NID1 NPDC1 NRXN1 NRXN3 NTRK2 OGN PSAT1 PVR SERPINF2 TIMP1 TNR TXN VCAM1

Column: 18_2024_5426_MOESM1_ESM.xlsx-Top30_Prot_Data_Only-Model_94
Genes (29): APLP1 B4GAT1 C16orf89 C1S CLN5 CNTN1 COL18A1 CTSF ECM2 ENDOD1 ENO2 GALNT1 GC GOLM1 GRIA4 HSP90B1 NCAM1 NID1 NPDC1 NRXN3 NTRK2 OGN PCOLCE PSAT1 PVR RIDA SERPINF2 TIMP1 VCAM1

Column: 18_2024_5426_MOESM1_ESM.xlsx-Top30_Prot_Data_Only-Model_95
Genes (30): ADAM22 APLP1 B4GAT1 C16orf89 C1S CLN5 CNTN1 CNTNAP4 COL1A1 CTSF ECM1 ENDOD1 ENO2 FGL2 GALNT1 GC GOLM1 GRIA4 HSP90B1 IGSF8 MAN2A2 NCAM1 NID1 NRXN3 NTRK2 OGN PSAT1 PVR SERPINF2 TIMP1

Column: 18_2024_5426_MOESM1_ESM.xlsx-Top30_Prot_Data_Only-Model_96
Genes (29): ADAM22 APLP1 B4GAT1 C16orf89 C1S CLN5 CNTN1 COTL1 CTSF ECM1 ENDOD1 FBLN2 GC GOLM1 GRIA4 HSP90B1 NCAM1 NPDC1 NPTX1 NRXN3 NTRK2 OGN OPCML PSAT1 PTPRN PVR SERPINF2 TIMP1 TXN

Column: 18_2024_5426_MOESM1_ESM.xlsx-Top30_Prot_Data_Only-Model_97
Genes (30): ADAM22 APLP1 B4GAT1 C16orf89 C1S CLN5 CNTN1 COL6A1 CTSF ECM1 ENDOD1 GALNT1 GC GOLM1 GRIA4 HSP90B1 NCAM1 NID1 NPDC1 NRXN3 OGN OPCML PSAT1 PVR RNASE6 SERPINF2 TIMP1 TNR VCAM1 YWHAE

Column: 18_2024_5426_MOESM1_ESM.xlsx-Top30_Prot_Data_Only-Model_98
Genes (30): ADAM22 APLP1 ATP6AP2 B4GAT1 C16orf89 C1QB C1S CLN5 CNTN1 COTL1 CTSF ECM1 ENDOD1 GALNT1 GOLM1 GRIA4 HSP90B1 NCAM1 NPDC1 NRXN3 NTRK2 OGN PRG4 PSAT1 PTPRN PVR RIDA SERPINF2 TIMP1 TXN

Column: 18_2024_5426_MOESM1_ESM.xlsx-Top30_Prot_Data_Only-Model_99
Genes (30): ADAM22 APLP1 ATP6AP2 B4GAT1 C16orf89 CLSTN3 CNTN1 CNTNAP4 COL1A1 COTL1 CTSF CYCS ECM1 ENDOD1 GC GOLM1 GRIA4 HSP90B1 NCAM1 NID1 NPDC1 NRXN3 OGN PTPRN PVR SDF4 SERPINF2 SLC5A5 TIMP1 TNXB

Column: 18_2024_5426_MOESM1_ESM.xlsx-Top30_Prot_Data_Only-Model_100
Genes (30): ADAM22 APLP1 ATP6AP2 B4GAT1 C16orf89 C1S CLN5 CNTN1 CTSF ECM1 EXTL2 GALNT1 GC GOLM1 GRIA4 HSP90B1 NCAM1 NID1 NPDC1 NRXN1 NRXN3 NTRK2 OGN PROCR PVR SERPINF2 TIMP1 TNR TXN YWHAE

Column: 18_2024_5426_MOESM1_ESM.xlsx-Age_9_Markers_Correlation-CORRELATION_WITH_AGE_AT_T0
Genes (9): B4GAT1 C16orf89 CNTN1 CTSF GOLM1 HSP90B1 NRXN3 PVR SERPINF2
